Paper: PMC12061856
Source: Rummagene, which extracts columns of genes from supplementary tables. Genes are given as human symbols even where the study used another organism, and not in the table's order.

Column: fphar-16-1549540.nxml-TABLE_2-Gene_name
Genes (26): ABCB1, ABCC9, ABCG2, ADRA2A, ADRB2, ATP8B3, CACNB2, CYP1A2, CYP2A6, CYP2B6, CYP2C9, CYP2D6, DRD2, GABRA1, GABRA2, HTR2A, KCNA3, KCNE1, KCNE2, KCNMA1, KCNMB1, PRKCB, RYR1, SCN9A, UGT1A9, WBP2NL
